Paper: PMC5533585 (part 2 of 4)
Source: Rummagene, which extracts columns of genes from supplementary tables. Genes are given as human symbols even where the study used another organism, and not in the table's order.

Column: elife-28257-supp4.xlsx-CT_Venn-Names
Genes (540): EIF4G2, PPP6C, UNK, DIS3L, ARL6IP4, CLIP1, CEP55, STXBP4, OFD1, ST7, RINL, KIAA0232, PSMC1, MVB12A, SYNRG, EXOC4, TBCE, AP4M1, RGPD6, ENAH, NBN, TXLNG, WASL, ARHGAP32, PRKACB, CEP250, TFCP2, SUGT1, CC2D1A, BAIAP2L1, MZT2B, LTV1, RTKN, SCLT1, VPS13C, MEIOC, WDR83, CEP128, N4BP2, TXLNA, KANK2, CEP135, EIF4E2, BCCIP, HOOK3, SPAG5, ANXA2, PLEKHG1, CNN2, GPBP1, HAUS6, USP53, CARMIL1, SIPA1L2, PIN1, PIBF1, TTC28, CEP295, LUZP1, CILK1, ARPC3, FAM91A1, SNCA, TTK, DCTN3, PPP1R2, KLC4, AFTPH, NIN, NCKAP1, TNRC6C, KIAA0319L, HSD17B4, PPFIBP1, EFHD2, CNOT4, PCMT1, VPS52, SIPA1L1, CCT7, RIMBP3, KIF14, GRK2, RELA, WDR11, MAP4K4, DBNL, SIPA1L3, TANC1, CKB, HAUS7, CCDC22, HERC2, PDZRN3, WASHC5, DVL2, WDR62, VPS33B, PRRC2B, HDAC3, OCIAD1, CASP9, NCOR1, TP53BP2, HROB, CKAP2, CNOT1, DOCK4, TAB3, PPM1A, ACTR3, XRN1, TBKBP1, ABI2, LCA5, PCCB, PCCA, MAST4, PDLIM3, PRIM1, TNRC6A, IBTK, PLK1, NEURL4, NFKB1, CEP192, EXOSC2, MAGI3, KIF5B, RPP25L, STXBP5, KIF7, EIF4H, SAP18, USP54, NDE1, IFT56, TJP2, SASS6, SPATA2, MRTFB, NEDD1, IRAK1, RPAP3, BICD2, PXN, FOXO3, SH2D4A, CALD1, NAP1L4, HAUS2, ARHGAP21, CCT2, ECD, IFT22, AFDN, CEP120, KIF1B, KLC1, TTLL5, HAUS3, CENPE, CCDC85C, AKTIP, MICALL1, ITSN1, MICAL3, LASP1, TTC1, TANK, RASSF7, NFATC3, CNKSR3, STON1-GTF2A1L, ARFGAP3, WRAP73, CSDE1, MAP7D3, TES, POC5, HOOK1, TSC1, SNX4, EIF4ENIF1, SERBP1, SSX2IP, RRM2, PCM1, STRN, GIGYF2, PKP4, PIH1D1, LCP1, ABCF1, GRN, TRIP6, SHROOM3, TAB1, PEX5, SH3PXD2B, ABL2, INA, SEC24B, PJA2, DCTN2, FHIP2A, CTTN, NFX1, NMT1, ARHGEF11, TRIM25, GPATCH1, SVIL, ARHGAP12, KIF1C, BAIAP2, CEP41, SACK1H, PAN3, HGS, ADISSP, SNX9, AGO3, TBC1D23, NUP43, ODF2, TBCB, CNTRL, NAP1L1, IFFO2, MACO1, CLINT1, ANKS1A, CGNL1, BTF3L4, BORA, ANKRD52, PPP2R5D, CCHCR1, PTPN23, FCHO2, GSK3A, NDC80, IPO8, BORCS5, ARHGAP29, MTMR9, KNSTRN, CYLD, RAPH1, IFT81, DPYSL5, PIN4, PDLIM1, KRT8, ATG13, DNMBP, PPP1R8, CEP290, CNTLN, PLEC, KLC2, BMP2K, ARFGAP1, CSNK1A1, PGAM1, CEP20, ZNF185, OCRL, LIMD1, SORBS1, IFT46, ODF2L, KIF5C, CORO1B, ARPC2, NCKAP5L, BCR, CAMSAP2, NANS, MINDY4, NCDN, CPD, PEBP1, DKC1, DBT, EDF1, NFKBIE, SDCCAG8, OSBPL3, CSNK1E, PCID2, HBS1L, DCTN4, GIT1, YTHDF2, GGA2, L3MBTL2, NUDT5, SYNJ1, CAMSAP1, IGF2R, TPD52L2, CUL3, HAUS4, TBC1D5, RASSF8, CAMSAP3, VCPIP1, ZC3H7A, MYL6, GDI2, MAP7D2, ITSN2, ANKHD1-EIF4EBP3, CFAP97, TRDMT1, FHIP2B, BICD1, HAUS8, ASAP1, PPIP5K2, SIK3, MGA, DYNC1LI1, COBL, CCDC88C, CCDC88A, TBK1, EXOSC7, MTMR14, EIF5A, PATL1, ALDH1A2, CEP95, ARPC5, RBSN, TAB2, WASF2, MTMR2, ACTR1A, CEP164, UBAP1, PAWR, WDR18, IFFO1, PDAP1, AP4B1, SACK1G, APC, PLEKHA7, AZI2, KLHL22, GGA1, ARFIP2, CEP85L, ECE1, TBC1D31, ARFGAP2, FPGS, AAK1, AGO2, TEX9, ACTR10, SHB, EXOSC6, IFT74, AVEN, PLS3, AP4E1, DPYSL4, KIAA1217, USP47, NADK, KRT19, SH3GL1, TRIO, C2CD3, PDLIM5, CCDC138, IQCC, ALMS1, CSNK1D, SPC24, ANKRD26, EIF3G, GGA3, SUFU, DYNC1LI2, TUBGCP2, BRCA2, DPH5, PPP1R13B, FAM184A, FHIP1B, MIS18BP1, FXR2, RPS6KB1, NINL, SMG7, DYRK1A, NUP58, CGN, RNF135, STIL, GARRE1, TNRC6B, ANKRD28, SNX18, CPLANE1, CHORDC1, HAUS1, NKAP, MPHOSPH9, PSME1, ZNF598, KIAA1671, HAUS5, CAPZA1, EIF2D, PCBP2, HSPA2, KLHL9, DDX3X, EIF4B, ACACB, ENTR1, C1orf198, LSM12, PPP6R2, USP15, VAPB, TUBB8, ERC1, CAPZB, CIAPIN1, CEP170B, TRIM37, ACACA, MED4, LRRCC1, GAPVD1, HSPH1, CCDC77, CCDC50, CRTC1, DCTN1, FERMT2, JADE3, AGO1, BACH2, ENSA, CRKL, IFT27, WASHC2C, GPN1, PHF8, VCL, SACK1B, PCNT, CKAP5, KIZ, PTPN14, GRIPAP1, TLN1, EPS8, PPP2R3A, TUBA1C, MAPRE1, FHIP1A, CCDC14, PCBP1, TTF2, TNIK, DPYSL3, PSMC2, RBM39, CTIF, JCAD, PPP1R7, SLAIN2, TSR1, CPAP, DPYSL2, ATG2A, CNN3, MTMR6, MTUS1, PAIP1, RINT1, TROAP, CD2AP, ZC2HC1A, DSP, CEP162, CEP350, KATNB1, PDCL3, ARHGAP1, BSDC1, VPS45, PARD3B, FHL1, TJP1, STAT3, MAML1, RPGRIP1L, MAP4K3, IFT70A, RAVER1, LATS1, DLG5, GAMT, GTSE1, ATP6V1A, METTL2A, MIB1, BIN3, CARD8, RAD50, EIF2A, NME7, CDV3, POLR2B, GOLGA5, CCDC66, FAM120A, KIAA1191, IST1, PROSER3, RIBC1, PDLIM7, CEP152, UBE2M, PPP6R3, COPZ1, CCNB2, CCDC57, CEP97, MLXIP

Column: elife-28257-supp4.xlsx-white_spheres_CT-Shared_CT_hits_sorted_by_class
Genes (159): LIMD1, IFT74, NUP43, CCDC138, ARFIP2, CEP192, CCDC88C, CC2D1A, WASF2, CEP170B, XRN1, ADISSP, ENTR1, NFKB1, GRK2, DNMBP, SH3PXD2B, WRAP73, HERC2, HBS1L, TANK, NAP1L4, TBC1D31, CYLD, CEP55, LUZP1, TAB2, HAUS5, PPP2R5D, TRIM37, TBK1, TES, PIBF1, CSNK1E, NDC80, TNIK, TAB1, IST1, CLINT1, LASP1, GPATCH1, POC5, SPATA2, DBT, NCKAP5L, BICD2, TTC28, EPS8, PTPN23, IFT46, ST7, ZNF598, GPBP1, OFD1, CALD1, GIGYF2, OCRL, MACO1, DPYSL2, SNX4, ARHGAP12, SIPA1L3, SCLT1, FHL1, ARFGAP3, TXLNG, KIAA0232, TJP2, USP54, TPD52L2, NFATC3, LTV1, CAPZB, KRT19, NAP1L1, CIAPIN1, C1orf198, PROSER3, IFT27, SYNJ1, TAB3, SUFU, CORO1B, RAPH1, HAUS4, SORBS1, BICD1, PXN, PCM1, TJP1, NIN, PPP2R3A, SIPA1L2, SASS6, TBKBP1, STIL, PDLIM5, NEDD1, TRIP6, CTTN, CGNL1, ANKRD26, CAMSAP2, AAK1, PIN1, C2CD3, CEP41, PDLIM3, IFT70A, WDR83, TTF2, PLEKHG1, CNKSR3, GSK3A, CAMSAP1, TRIM25, KIF7, CCDC85C, RPS6KB1, ERC1, EIF4ENIF1, TNRC6A, BSDC1, MIB1, ANXA2, ZC3H7A, ABI2, TNRC6B, METTL2A, LCP1, VCPIP1, KIAA1671, PTPN14, IFT81, KIAA1217, WASL, IFT22, ARFGAP2, SMG7, NCKAP1, TNRC6C, AGO3, STAT3, ABL2, CAPZA1, BCCIP, ALDH1A2, CNN3, SH3GL1, KIF14, CENPE, N4BP2, SSX2IP, SNX9, DBNL, PAN3, DOCK4, IFT56, USP53

Column: elife-28257-supp4.xlsx-white_spheres_CT-Unnamed_1
Genes (90): KIF1C, AAK1, TJP1, WDR62, NUP43, SIPA1L2, GIT1, EIF4ENIF1, NCKAP1, SIPA1L3, RELA, AKTIP, VPS45, APC, ALMS1, GPATCH1, ACACA, COBL, CORO1B, TBK1, PPP2R3A, TBKBP1, PPP6R3, CC2D1A, KIF5B, N4BP2, NFKB1, WASHC5, FHIP1B, FHIP2B, PCM1, TPD52L2, NAP1L1, HOOK1, HAUS4, KLC2, KIAA0232, NAP1L4, CEP55, IFT74, MYL6, ARFGAP2, CAPZA1, HAUS3, HAUS1, ABI2, LUZP1, PLEC, CEP192, USP54, KIAA1671, BSDC1, HBS1L, ATG2A, ANKRD28, FHIP1A, DBT, HOOK3, LTV1, IFT22, IFT56, KRT19, HAUS5, KIF1B, ANXA2, KLC4, PPP2R5D, WASF2, SUFU, IFT46, RAD50, MAP7D3, SVIL, SSX2IP, SPAG5, DNMBP, ALDH1A2, BACH2, WDR83, CEP97, NBN, PDZRN3, CAPZB, BCCIP, ENTR1, IFT27, TJP2, FAM91A1, FHIP2A, ZC3H7A

Column: elife-28257-supp4.xlsx-white_spheres_CT-Unnamed_2
Genes (128): BICD2, USP53, TTF2, ACTR1A, BACH2, TRIM37, BRCA2, STIL, WDR83, SPATA2, DPYSL2, NDC80, CPAP, MEIOC, MIB1, IFT70A, GIT1, CAMSAP2, SPAG5, SIPA1L2, LUZP1, SCLT1, PLEKHG1, USP54, SIPA1L3, CEP20, CCHCR1, CCDC57, CEP290, PPP2R3A, CEP295, APC, BICD1, SACK1H, NIN, PCM1, KIAA1217, TXLNG, AGO3, CGNL1, PXN, CEP192, C2CD3, CEP162, CYLD, CNKSR3, CCDC14, EIF4E2, TNRC6C, CAPZB, IFT56, CAPZA1, HAUS6, IFT74, TBKBP1, C1orf198, CSNK1A1, TTLL5, TNRC6A, IFT46, CCDC77, TBK1, PPP1R13B, MZT2B, CEP152, CCDC138, ARHGAP21, TTC28, GIGYF2, HAUS1, TTK, PIBF1, PCNT, KIF7, SASS6, LIMD1, CAMSAP3, ALMS1, CEP55, XRN1, CC2D1A, GPBP1, KIF14, VCPIP1, SVIL, CIAPIN1, COBL, TBC1D31, CAMSAP1, CCDC85C, KIF1B, IFT81, GSK3A, HAUS5, NEDD1, CEP97, TANC1, PAN3, TNRC6B, MAP7D3, FAM184A, ZNF598, KRT19, ANKRD26, TEX9, ERC1, CENPE, HAUS3, NDE1, HAUS8, CEP170B, RPGRIP1L, LCA5, CEP128, TUBGCP2, CTTN, NCKAP5L, CCDC88C, SSX2IP, CEP95, KIAA1671, KIZ, SMG7, PDZRN3, WRAP73, OFD1, PROSER3, CKAP2

Column: elife-28257-supp4.xlsx-white_spheres_CT-Unnamed_5
Genes (238): CENPE, CIAPIN1, CSNK1A1, TNIK, ARHGAP12, ARFGAP2, NFATC3, TUBA1C, BSDC1, PIBF1, MEIOC, HAUS4, TJP1, PDLIM5, EIF4E2, GPATCH1, FHIP1B, IST1, NFKB1, CPAP, ENTR1, NCKAP5L, LTV1, PLEC, CCDC57, MYL6, PPP1R13B, TRIM37, STIL, IFT56, TTK, CEP55, CCDC138, WDR83, LASP1, CEP295, SVIL, MIS18BP1, PTPN23, C1orf198, VCPIP1, TEX9, SYNJ1, GIGYF2, CEP41, TRIM25, LUZP1, DPYSL2, CCDC14, SCLT1, VPS45, TAB2, PPP2R5D, EPS8, CSNK1E, TES, C2CD3, OCRL, DYNC1LI2, CEP290, NDC80, CAMSAP2, ANKRD26, RPS6KB1, TXLNG, WDR62, KIF1C, PDZRN3, TP53BP2, WASF2, NAP1L1, PROSER3, IFT70A, NIN, PLEKHG1, IFT81, GRK2, TAB1, KIAA1671, STAT3, PPP2R3A, GIT1, NDE1, SIPA1L3, PDLIM3, CCDC85C, PPP6R3, KIF7, MACO1, POC5, CGNL1, CEP152, TBC1D31, KIAA1217, HAUS8, FHIP1A, TUBGCP2, CORO1B, NBN, FAM91A1, DNMBP, DOCK4, APC, HAUS5, MAP7D3, KIF5B, DBNL, CAMSAP3, CAMSAP1, ALDH1A2, BRCA2, IFT27, SNX9, CEP162, LCA5, METTL2A, KIF14, TNRC6C, TANC1, RPGRIP1L, ADISSP, BACH2, TTF2, RGPD6, TANK, CEP192, MZT2B, NUP43, EIF4ENIF1, BCCIP, CYLD, PCM1, KRT19, FAM184A, AGO3, HERC2, DBT, SACK1H, ABI2, ARFIP2, PIN1, IFT74, SPATA2, SUFU, CEP170B, SNX4, HAUS6, TBK1, HOOK3, ERC1, HAUS1, KLC2, TBKBP1, AKTIP, TNRC6B, KIAA0232, ZC3H7A, COBL, CEP20, IFT46, BICD1, SMG7, BICD2, FHIP2B, FHL1, NEDD1, TTLL5, TJP2, CLINT1, IFT22, TPD52L2, KLC4, CALD1, MIB1, PAN3, SIPA1L2, CNKSR3, ARFGAP3, TRIP6, SH3GL1, HOOK1, CCDC77, USP54, RELA, TTC28, ARHGAP21, PCNT, ANXA2, ATG2A, LCP1, CCHCR1, PXN, FHIP2A, CEP97, GPBP1, GSK3A, PTPN14, SH3PXD2B, SASS6, SPAG5, WASL, OFD1, CKAP2, TNRC6A, WRAP73, ANKRD28, N4BP2, WASHC5, LIMD1, AAK1, ST7, NCKAP1, CTTN, NAP1L4, KIF1B, CEP95, SSX2IP, ACACA, CNN3, HAUS3, XRN1, KIZ, RAPH1, CEP128, CCDC88C, CAPZA1, RAD50, CC2D1A, ALMS1, ZNF598, ACTR1A, TAB3, USP53, ABL2, CAPZB, PRRC2B, HBS1L, SORBS1

Column: elife-28257-supp4.xlsx-NT-CT_combined_hits-NT_Specific
Genes (8): BRWD1, RPL21, BICD1, TP53, C4B, TUBA8, HSPA9, DBI

Column: elife-28257-supp4.xlsx-NT-CT_combined_hits-Unnamed_1
Genes (14): MAST2, SYNJ2, HSPD1, LRCH2, ARF3, TMEM201, RGPD1, RANGAP1, RANBP2, NUP62, NUP88, BICD2, PKD1L1, KPNB1

Column: elife-28257-supp4.xlsx-NT-CT_combined_hits-Unnamed_2
Genes (14): TCP1, NOC2L, DHX37, SLC25A11, UBE3C, FARP1, LRP2, AMER1, LRP1B, TMED5, LENG8, HOOK1, ARF1, FBN2

Column: elife-28257-supp4.xlsx-NT-CT_combined_hits-Unnamed_3
Genes (15): SNX2, CP, YWHAQ, IARS2, TPM3, TUBB2B, RCN2, PCNA, HOOK3, ABCB7, MCM5, MYH10, DLD, HLCS, ACTG1

Column: elife-28257-supp4.xlsx-NT-CT_combined_hits-Unnamed_4
Genes (59): PPM1F, MYO1D, PLOD1, MEN1, DHX40, ERLIN1, RPL35, MIA3, ARCN1, RPL7, TUBB4A, SLC25A4, WDR3, TAF2, HUS1, LTBP4, GNAI3, LMNB1, TIMM44, SLC25A15, AGRN, DNAJA3, FLOT1, ATP6V1H, MCU, RAB3B, GANAB, PUS1, MRPL41, TMEM165, EIF6, NUP93, RFC5, ETFA, ARHGEF2, APRT, GTPBP1, NOMO2, ATP1A1, TSFM, MSTO1, FLOT2, NIN, NUP205, SENP1, PFKM, GCLM, LIPA, IQGAP1, XIAP, DNAJB6, TUBB6, DSG2, MCM3, ESYT2, LONP1, GCAT, KRT5, STXBP3

Column: elife-28257-supp4.xlsx-NT-CT_combined_hits-Unnamed_5
Genes (5): HNRNPH2, TOP2A, RPL19, NINL, H4C15

Column: elife-28257-supp4.xlsx-NT-CT_combined_hits-Unnamed_8
Genes (128): FXR2, ECE1, RPAP3, CRTC1, RINL, EDF1, DPH5, RTKN, GARRE1, KIAA1191, EIF5A, PEBP1, CSNK1D, SUGT1, COPZ1, PDCL3, AVEN, ARPC3, OCIAD1, USP15, EIF2D, KLHL22, PDAP1, BAIAP2L1, CSDE1, BORA, EXOSC7, PAWR, VCL, KLHL9, ANKS1A, PCMT1, GRIPAP1, CD2AP, ZNF185, RPP25L, DPYSL4, PLEKHA7, DPYSL3, UBE2M, MTMR9, SERBP1, HROB, LSM12, ATP6V1A, ACTR3, FERMT2, FOXO3, PCBP2, EIF4H, CARD8, NUDT5, IBTK, PGAM1, CNN2, MTMR2, ARPC5, CHORDC1, CUL3, TFCP2, UBAP1, PPP1R7, TRDMT1, GAMT, PPIP5K2, DDX3X, SNCA, SLAIN2, GPN1, PAIP1, DPYSL5, TBCB, RRM2, EXOSC6, MAGI3, MVB12A, PDLIM1, CASP9, STXBP5, CCDC50, EIF3G, PPP1R2, HSD17B4, EIF2A, ITSN1, ZC2HC1A, PSME1, MAP4K4, BAIAP2, ENAH, PPP1R8, PLS3, ARPC2, MTMR14, PIN4, MAPRE1, BICD2, NCDN, MAP4K3, SH2D4A, PDLIM7, PARD3B, EIF4B, TSR1, GDI2, ARHGAP1, PCBP1, WDR18, ATG13, ASAP1, NMT1, TBCE, TTC1, KATNB1, FPGS, MAP7D2, MICALL1, AFDN, TLN1, BIN3, EXOSC2, MTMR6, VAPB, PIH1D1, FCHO2, CDV3, EFHD2, NFX1

Column: elife-28257-supp4.xlsx-NT-CT_combined_hits-Unnamed_9
Genes (18): MRTFB, HOOK1, NFKBIE, PSMC1, RBSN, CCT7, PJA2, CTIF, USP47, CCT2, KLC1, AP4M1, KIF5C, AP4E1, ECD, RIMBP3, VPS13C, PEX5

Column: elife-28257-supp4.xlsx-NT-CT_combined_hits-Unnamed_10
Genes (24): CPD, WASHC2C, ANKRD52, IGF2R, GOLGA5, WDR11, OSBPL3, PHF8, CCDC88A, DLG5, HOOK3, CGN, SYNRG, PPP6C, KIAA0319L, BCR, PPP6R2, ARHGEF11, DVL2, GAPVD1, STRN, FAM120A, AFTPH, TBC1D23

Column: elife-28257-supp4.xlsx-NT-CT_combined_hits-Unnamed_11
Genes (42): NUP58, ACTR10, TXLNA, GRN, CEP350, PSMC2, HAUS2, SIPA1L1, CKAP5, CPLANE1, KRT8, SACK1G, CEP85L, CNTRL, RINT1, IFFO2, DCTN2, MED4, CCNB2, CCDC22, NME7, ANKHD1-EIF4EBP3, PRKACB, CEP135, MGA, EIF4G2, TBC1D5, LRRCC1, TRIO, CEP250, EXOC4, KNSTRN, LATS1, DCTN3, YTHDF2, L3MBTL2, CILK1, DCTN4, NIN, HAUS7, CCDC66, RNF135

Column: elife-28257-supp4.xlsx-NT-CT_combined_hits-Unnamed_12
Genes (32): ODF2L, MAST4, GTSE1, GGA2, VPS52, NINL, ARL6IP4, RASSF7, SAP18, RBM39, TROAP, MICAL3, NCOR1, JADE3, MTUS1, DKC1, BMP2K, SDCCAG8, HDAC3, NKAP, CNTLN, VPS33B, DYRK1A, ABCF1, DSP, AGO2, STXBP4, CNOT1, MAML1, RAVER1, TSC1, IQCC

Column: elife-28257-supp4.xlsx-NT-CT_combined_hits-NT_Shared
Genes (17): ACACA, PCCA, BICD1, DBT, MCCC2, KRI1, UBR5, MACO1, RAD50, INA, KRT19, BICD2, PRDX4, IFT22, KIAA1671, NBN, PCCB

Column: elife-28257-supp4.xlsx-NT-CT_combined_hits-Unnamed_15
Genes (39): SVIL, GPATCH1, HERC2, DIS3L, RGPD6, USP54, TANC1, ABI2, NEURL4, TTC17, CEP170B, LUZP1, TMEM131, SIPA1L3, SACK1B, USP53, BICD1, TAB1, CAPZA1, BICD2, PLEC, DYNC1H1, KIAA1671, CCDC138, PLK1, DYNC1LI1, MACO1, CEP192, MIB1, CEP55, TJP2, DYNC1LI2, ALMS1, TNRC6A, CENPE, CAPZB, EIF4ENIF1, DYNC1I2, IFT22

Column: elife-28257-supp4.xlsx-NT-CT_combined_hits-Unnamed_16
Genes (37): DBT, USP54, DYNC1LI1, HOOK3, AP4B1, UBR5, HYOU1, FHIP1A, ZNF326, HNRNPH1, KRI1, HSPH1, RBM14, PCCB, KRT19, PC, RAD50, MCCC1, KIF1B, HOOK1, FHIP2A, FHIP1B, PLEC, MTHFD1L, DYNC1H1, TNIK, MCCC2, RAB21, AKTIP, BRPF1, AASS, NBN, MTPAP, ACE, DCTN1, PCCA, ACACA

Column: elife-28257-supp4.xlsx-NT-CT_combined_hits-Unnamed_17
Genes (32): HNRNPH1, MYL6, DYNC1H1, ACACB, DYNC1LI2, PATL1, RBM14, FHIP1B, DCTN1, KRT19, ACOT9, MTPAP, DYNC1I2, ACACA, AKTIP, HYOU1, PCCB, DYNC1LI1, PCCA, HOOK3, FHIP1A, KRI1, GFPT1, AASS, RAB21, BRPF1, MTHFD1L, PC, HOOK1, ZNF326, MCCC1, RAD50

Column: elife-28257-supp4.xlsx-NT-CT_combined_hits-Unnamed_18
Genes (20): PRIM1, RBM14, MTPAP, LUZP1, PCID2, PCM1, CEP55, DCTN1, ACOT9, DYNC1LI2, PRDX4, NIN, AASS, GSK3A, GFPT1, ERC1, ANXA2, PKP4, DYNC1H1, TUBA1C

Column: elife-28257-supp4.xlsx-NT-CT_combined_hits-Unnamed_19
Genes (40): DYNC1LI1, TTC17, CPAP, IFT81, CEP97, ODF2, TNRC6B, CCDC88C, KIF14, LUZP1, CENPE, CGNL1, ANKRD26, ALMS1, CYLD, CAMSAP3, ACE, SACK1H, TP53BP2, MIS18BP1, CEP290, PCNT, TMEM131, SIPA1L3, NEDD1, ZNF598, MPHOSPH9, MAP7D3, CKAP2, CEP295, IFT74, DYNC1H1, PRRC2B, OFD1, KIAA1671, NCKAP5L, NINL, CCDC14, TNRC6A, USP54

Column: elife-28257-supp4.xlsx-NT-CT_combined_hits-Unnamed_22
Genes (113): NFATC3, CTTN, SUFU, MACO1, FHL1, PDLIM3, PTPN14, ST7, EPS8, DNMBP, TNIK, BICD1, NAP1L1, LTV1, SNX4, PATL1, WASL, DOCK4, TAB1, TAB2, PIN1, DIS3L, PXN, ARFIP2, CSNK1E, SYNJ1, WRAP73, NFKB1, SASS6, ANXA2, CAMSAP1, GRK2, NAP1L4, CEP41, SH3GL1, HERC2, NEDD1, LASP1, ERC1, LUZP1, CCDC85C, CEP192, DPYSL2, CCDC138, ARFGAP2, RAPH1, TRIP6, CORO1B, TES, OCRL, AAK1, ALDH1A2, METTL2A, PTPN23, TAB3, DBNL, NUP43, TBK1, WASF2, PDLIM5, NCKAP1, SIPA1L3, NDC80, HBS1L, RPS6KB1, TTF2, BICD2, TJP1, PIBF1, TXLNG, GPBP1, CC2D1A, SH3PXD2B, LIMD1, ZNF598, KIF7, CIAPIN1, NEURL4, CENPE, CAPZA1, POC5, CAMSAP2, TRIM25, PPP2R3A, ABI2, TPD52L2, TJP2, ZC3H7A, EIF4ENIF1, ARHGAP12, CNN3, HSPH1, ABL2, TANK, CAPZB, CLINT1, KIAA1217, ADISSP, BSDC1, USP53, PPP2R5D, MIB1, C1orf198, BCCIP, CALD1, IST1, C2CD3, SORBS1, SNX9, LCP1, CEP55, ARFGAP3, STAT3

Column: elife-28257-supp4.xlsx-NT-CT_combined_hits-Unnamed_23
Genes (68): NUP43, PDZRN3, KLC4, IFT46, FAM91A1, HAUS3, AP4B1, AKTIP, GIT1, KIAA0232, HAUS1, ALDH1A2, ANKRD28, HOOK1, HOOK3, NFKB1, IFT74, FHIP2A, IFT56, NBN, PPP2R3A, CEP192, VPS45, FHIP1A, PLEC, MYL6, ENTR1, ANXA2, PPP6R3, DBT, PPP2R5D, ABI2, RELA, PCCB, BCCIP, IFT27, USP54, ARFGAP2, HAUS5, CAPZA1, KIF1C, SIPA1L2, DNMBP, KIAA1671, TJP2, KIF1B, SIPA1L3, RAD50, GPATCH1, TBK1, WDR62, ATG2A, WASHC5, CC2D1A, FHIP2B, NCKAP1, KLC2, EIF4ENIF1, FHIP1B, N4BP2, KIF5B, HAUS4, IFT22, DYNC1LI1, SVIL, PCCA, SUFU, ACACA

Column: elife-28257-supp4.xlsx-NT-CT_combined_hits-Unnamed_24
Genes (63): KIF1B, CAPZA1, ZC3H7A, NBN, ACACB, PLEC, NAP1L1, KRT19, PPP6R3, HAUS5, MYL6, CEP97, RELA, CAPZB, CEP192, GPATCH1, BACH2, TPD52L2, LUZP1, APC, SSX2IP, HOOK1, NFKB1, ALMS1, CEP55, FHIP1A, IFT27, KLC4, VPS45, CORO1B, LTV1, ATG2A, WASF2, FHIP2A, TJP1, KIF1C, TBKBP1, BSDC1, RAD50, BCCIP, WDR83, HOOK3, AKTIP, MAP7D3, SPAG5, ACACA, SIPA1L3, KLC2, COBL, AAK1, WDR62, WASHC5, CC2D1A, KIF5B, FAM91A1, FHIP1B, NAP1L4, ABI2, FHIP2B, TJP2, ANKRD28, PCM1, HBS1L

Column: elife-28257-supp4.xlsx-NT-CT_combined_hits-Unnamed_25
Genes (125): TTC28, SIPA1L3, NEDD1, CAMSAP3, SIPA1L2, HAUS1, MEIOC, PCID2, KRT19, MIB1, SACK1H, CPAP, C1orf198, STIL, LUZP1, CCDC138, PLEKHG1, NDE1, CCDC77, CCDC57, ODF2, CIAPIN1, TEX9, USP54, CC2D1A, SMG7, ARHGAP21, APC, MAP7D3, PPP1R13B, MZT2B, WRAP73, PDZRN3, CEP192, VCPIP1, CEP55, PRIM1, TNRC6B, CEP152, LCA5, INA, TTK, CEP170B, GSK3A, TBK1, KIF7, CAPZA1, IFT70A, PXN, SCLT1, CCDC85C, TXLNG, BRCA2, CEP128, RPGRIP1L, SACK1B, TP53BP2, HAUS8, GIGYF2, XRN1, BACH2, TUBGCP2, IFT46, ZNF598, CSNK1A1, PROSER3, LIMD1, TANC1, IFT56, DCTN1, TNRC6A, CAPZB, IFT74, NIN, TUBA1C, CEP97, TTLL5, CAMSAP1, SASS6, KIZ, CEP20, ANKRD26, WDR83, SSX2IP, CCHCR1, C2CD3, ALMS1, IFT81, CKAP2, NCKAP5L, CGNL1, ACTR1A, PPP2R3A, NDC80, FAM184A, BICD2, SPATA2, BICD1, HAUS5, TBKBP1, SPAG5, KIF14, SVIL, PCNT, ERC1, CTTN, PIBF1, KIAA1671, TTF2, TBC1D31, CCDC14, DPYSL2, CENPE, KIAA1217, EIF4E2, PCM1, HAUS3, CEP95, CEP162, CAMSAP2, OFD1, CEP295, HAUS6, CEP290, CYLD

Column: elife-28257-supp4.xlsx-NT-CT_combined_hits-Unnamed_26
Genes (93): CCDC57, EIF4E2, TNRC6A, FAM184A, ZNF598, TANC1, PAN3, MEIOC, KIAA1671, KIF14, CAMSAP1, CEP128, HAUS8, TTLL5, CEP162, CEP295, TRIM37, PLK1, CEP192, CENPE, MPHOSPH9, AGO3, GPBP1, BRCA2, CCDC85C, TTC28, PKP4, TNRC6C, PLEKHG1, KIAA1217, ARHGAP21, MZT2B, GIGYF2, MAP7D3, GIT1, CCDC88C, USP53, SPAG5, CKAP2, RGPD6, ALMS1, DYNC1LI2, LIMD1, VCPIP1, LCA5, CPAP, LUZP1, CAMSAP2, IFT81, PPP1R13B, CEP55, TEX9, CEP97, SMG7, STIL, NINL, CEP95, IFT74, CEP152, USP54, OFD1, CCDC14, CC2D1A, TUBGCP2, CCHCR1, KIF1B, SCLT1, CNKSR3, CEP20, NEDD1, MIS18BP1, TNRC6B, SACK1H, TTK, KIF7, CYLD, KIZ, PRRC2B, CGNL1, NDE1, CEP290, PIBF1, CAMSAP3, RPGRIP1L, CCDC77, PCNT, CSNK1A1, ANKRD26, NCKAP5L, HAUS6, ACTR1A, TTF2, COBL

Column: elife-28257-supp4.xlsx-NT-CT_combined_Venn-Names
Genes (671): RELA, HSPH1, MTMR2, TSFM, SLC25A4, DYNC1LI2, CAMSAP2, CSNK1A1, HSD17B4, CEP290, NUP62, PEBP1, ANKRD52, AASS, TSR1, IFT56, MAST2, STAT3, RBM14, FHIP1B, MED4, MTPAP, HAUS8, GRIPAP1, MSTO1, C4B, EXOSC6, DYNC1H1, PLEKHG1, PHF8, MINDY4, FHL1, PPP6R3, ABCB7, BORA, DCTN2, NDC80, ECE1, CPAP, PUS1, STXBP5, CCT2, CARMIL1, GPBP1, HLCS, DNAJA3, KATNB1, RPL35, SVIL, HAUS1, CKAP5, IARS2, TAB3, MCCC1, PPFIBP1, DBT, CTIF, LASP1, SUGT1, HAUS3, TRIM37, COPZ1, DCTN1, NME7, TPM3, NCKAP1, PRDX4, ARHGAP12, BIN3, MCM5, GOLGA5, EXOSC2, ODF2L, LTBP4, PCM1, MACO1, DBI, CAPZB, YWHAQ, CUL3, SAP18, SERBP1, PAN3, DCTN3, AGRN, RNF135, LRRCC1, PSMC2, GRK2, MIB1, CCDC22, CFAP97, SH3GL1, PLEC, DLD, CEP135, KRI1, PCBP2, C2CD3, PIN1, ARHGEF2, GTPBP1, ODF2, DYNC1I2, KPNB1, XIAP, UBE2M, EXOC4, EDF1, METTL2A, HAUS6, ANKRD28, PLS3, TMEM131, RAB21, ARHGAP21, TMEM165, ENSA, KLC1, ZC2HC1A, ESYT2, CSNK1E, SNX18, SIPA1L1, CGNL1, DDX3X, RIMBP3, MTMR6, NINL, UNK, COBL, MYL6, WASHC5, CCDC88C, SENP1, HAUS7, CAPZA1, SPAG5, SYNRG, SUFU, SLC25A11, TANC1, JCAD, ATP6V1A, CKB, LMNB1, GCAT, CNTRL, ATG13, ARHGEF11, NUP205, PSME1, EPS8, SPATA2, TUBB4A, SH3PXD2B, USP54, RBSN, AFTPH, TUBB2B, IFT22, ADISSP, MPHOSPH9, LRP2, ATP6V1H, CNOT4, TROAP, KANK2, NFATC3, ENTR1, GRN, KIF1B, IFFO2, OCRL, DCTN4, NADK, GGA2, CKAP2, ATG2A, EFHD2, L3MBTL2, TBC1D5, NIN, BICD1, SHROOM3, TRIM25, PAIP1, VCL, MICAL3, NCKAP5L, PTPN14, SLAIN2, MTUS1, AAK1, FPGS, BSDC1, WASL, GGA1, CEP192, RAPH1, HGS, RANGAP1, NCOR1, STRN, RGPD1, MAML1, PDZRN3, LONP1, POC5, CRKL, RAB3B, TUBB8, FLOT2, IST1, GAPVD1, HAUS2, BORCS5, MTHFD1L, MAP7D2, SEC24B, MAST4, DLG5, GCLM, UBE3C, TCP1, DPYSL4, PPIP5K2, CEP152, GAMT, CSNK1D, WRAP73, CARD8, KLC4, KIAA1191, PPP1R13B, MVB12A, GSK3A, NEURL4, TRIP6, HNRNPH1, CEP170B, AGO3, MTMR14, KIF14, ACACB, DNMBP, SSX2IP, RPGRIP1L, RGPD6, PDLIM7, AFDN, TNRC6B, PDLIM3, PCBP1, NUP43, ERC1, MTMR9, SNX2, FERMT2, AZI2, RCN2, ENAH, EIF6, PDAP1, EIF4E2, NFX1, CALD1, DSG2, DPYSL3, TTK, CTTN, RPL7, CEP97, APRT, CORO1B, ITSN1, NKAP, CCNB2, CEP162, NEDD1, BTF3L4, MLXIP, CEP350, TTC17, GFPT1, PTPN23, HSPA9, MIS18BP1, IFT70A, ANKS1A, DOCK4, CNKSR3, ALMS1, TNIK, DHX37, MCM3, POLR2B, DNAJB6, USP15, PARD3B, KIAA1671, PSMC1, ABL2, TLN1, PDLIM5, STON1-GTF2A1L, HBS1L, UBR5, TUBGCP2, TEX9, TBK1, CD2AP, TP53, BACH2, VCPIP1, TIMM44, CLIP1, CNTLN, HAUS5, ANKHD1-EIF4EBP3, ABI2, TMED5, PCID2, IQGAP1, KLC2, PPP1R7, TTC28, SDCCAG8, FAM184A, KIAA0319L, PPP2R5D, EIF4G2, TNRC6A, EIF2D, ECD, KRT19, RTKN, CYLD, GARRE1, ARF3, KRT5, CPD, EXOSC7, EIF4ENIF1, MAP7D3, CCDC14, ANKRD26, ST7, CEP128, CAMSAP3, CNN3, GDI2, WDR18, ARFIP2, FLOT1, CEP120, SACK1G, CLINT1, TBC1D23, PDLIM1, CDV3, HNRNPH2, WASF2, NUP88, DPYSL5, RINL, ZNF185, HYOU1, LIMD1, TBKBP1, LCA5, ARL6IP4, PGAM1, IFT74, UBAP1, KIF5C, TXLNA, TNRC6C, SMG7, NUP58, NANS, WDR83, IBTK, CIAPIN1, ERLIN1, BCR, PCCA, AVEN, NBN, PJA2, CENPE, ALDH1A2, ARFGAP3, FARP1, HAUS4, NAP1L1, TTC1, USP47, NOMO2, KIAA1217, PPM1F, IGF2R, TES, CEP295, IRAK1, GNAI3, ACE, DSP, PIBF1, GGA3, PCNT, KIZ, OFD1, WDR62, RPAP3, DIS3L, CEP164, BAIAP2, TBC1D31, PPP2R3A, CCDC66, DYNC1LI1, DVL2, KLHL9, NFKB1, BCCIP, TAB2, CCT7, ASAP1, FAM120A, MAPRE1, WASHC2C, ARPC3, DHX40, PDCL3, SASS6, FCHO2, OSBPL3, DBNL, CEP41, H4C15, SH2D4A, CCDC50, RRM2, TJP1, AGO2, NDE1, TJP2, EIF2A, SNX9, TTLL5, AP4M1, ATP1A1, ARCN1, HSPA2, PATL1, PXN, RFC5, PRIM1, KIF7, AP4E1, SHB, ETFA, ACOT9, AP4B1, LRCH2, MEIOC, SPC24, GANAB, GTSE1, ARFGAP2, ARF1, CCDC85C, TXLNG, TOP2A, USP53, NMT1, BRWD1, WDR3, LIPA, ARHGAP1, TPD52L2, CC2D1A, SIK3, KRT8, LUZP1, MCU, VPS13C, MGA, MICALL1, NFKBIE, GIGYF2, MEN1, ACTG1, FOXO3, CCDC88A, MRTFB, TAF2, WDR11, MZT2B, AMER1, SYNJ1, SIPA1L2, TBCE, STXBP3, CHORDC1, CNOT1, IFFO1, CEP20, CCDC138, XRN1, MIA3, EIF4H, CEP250, CCHCR1, HOOK3, AGO1, PAWR, AKTIP, YTHDF2, NUDT5, TMEM201, RAVER1, ARHGAP29, ARPC5, ITSN2, ACACA, RAD50, KIF1C, FXR2, RINT1, RPL21, NUP93, NCDN, SNCA, CCDC77, CEP95, LRP1B, BRPF1, SCLT1, INA, VAPB, BICD2, MYO1D, PLOD1, RANBP2, FHIP1A, CGN, GPATCH1, CSDE1, NAP1L4, KLHL22, RASSF8, ACTR3, SLC25A15, KIF5B, DPH5, TRDMT1, SYNJ2, SORBS1, TSC1, EIF4B, ABCF1, ARFGAP1, TUBA8, DPYSL2, PCCB, GIT1, FBN2, PLEKHA7, FAM91A1, MYH10, PCNA, TUBA1C, DKC1, C1orf198, HDAC3, ZNF326, TBCB, PRRC2B, HROB, N4BP2, PIH1D1, HUS1, LTV1, TFCP2, HOOK1, IFT27, CEP55, STXBP4, TTF2, GPN1, PC, KNSTRN, CEP85L, FHIP2B, ACTR1A, LENG8, EIF5A, PPP6R2, PFKM, IQCC, PPM1A, CILK1, RBM39, CPLANE1, IFT46, PEX5, FHIP2A, MAGI3, BMP2K, SNX4, HSPD1, MCCC2, ANXA2, LCP1, PKD1L1, RIBC1, NOC2L, OCIAD1, LATS1, KIAA0232, MAP4K4, CAMSAP1, PLK1, SACK1B, PPP1R2, ACTR10, CASP9, TRIO, JADE3, EIF3G, TP53BP2, PROSER3, PCMT1, MAP4K3, TAB1, STIL, CRTC1, PPP1R8, TANK, VPS33B, DYRK1A, RPS6KB1, ARHGAP32, BRCA2, RPL19, RASSF7, CP, SIPA1L3, IPO8, SACK1H, HERC2, PKP4, IFT81, LSM12, PPP6C, ZC3H7A, PIN4, MRPL41, VPS52, TUBB6, ZNF598, BAIAP2L1, ARPC2, APC, CNN2, VPS45, CCDC57, PRKACB, RPP25L

Column: elife-28257.nxml--Protein
Caption: from the same protein family had more C-terminal-specific overlap than activators from different families (**Table 2**)  Specific pairwise overlap between activator C-terminal BioID datasets. Twelve activator BioID datasets were contrasted (6 N-terminal and 6 C-terminal) to determine for each activator which of its C-terminal hits were specifically shared with other datasets. Those shared with N-terminal datasets were removed. The specific pairwise overlap of the remaining hits with each activator is reported (n and %). Input n = BICD1 (92), BICD2 (87), HOOK1 (39), HOOK3 (37), NIN (74), NINL (53). Only pairwise overlap is represented in this analysis; overlap with multiple activators (e.g. BICD1 overlap with both BICD2 and HOOK1) is not shown.DOI: http://dx.doi.org/10.7554/eLife.28257.016NBICD1BICD2HOOK1HOOK3NINNINL
Genes (28): DYNLT1, RILP, BICDL1, CAPZA1, TRAK2, DYNLL2, CAPZA2, HOOK1, TRAK1, DYNLL1, DYNC1H1, NIN, DYNLRB2, NINL, DYNC1I1, RAB11FIP3, BICDL2, HOOK3, CAPZB, HOOK2, DYNLRB1, DYNC1LI2, BICD1, DYNC1I2, DYNC1LI1, DYNLT3, BICD2, HAP1

Column: elife-28257-supp3.xlsx-IC1-mapping-Unnamed_0
Caption: three or more datasets were dynein/dynactin subunits and activators (Figure 3—figure supplement 1 and **Supplementary file 3**)  Mass spectrometry data related to Figure 3C and Figure 3—figure supplement 1.The blue tabs contain the BioID interactome data for IC1, IC2, LIC1, LIC2, TcTex, RB, and p62. Only the data for dynein and dynactin subunits and known (BICD2, HOOK1 and HOOK3) and suspected (BICD1) activators are shown. The blue tab titled ‘mapping color code’ lists the dynein and dynactin subunits enriched in the BioID experiments and graphically displayed in Figure 3C. Shading indicates enrichment value: light gray (2–3 fold) or dark gray (≥3 fold), p<0.05 (Student’s two-tailed t-test). The entire datasets can be found in Supplementary file 1 (pink tabs in Supplementary file 1). The pink tabs in this excel file contain all of the significant hits from each BioID tagged dynein and dynactin subunit. Significance was defined as >3 fold enrichment, p-values<0.05 (Students two-tailed t-test), and average spectral counts > 2. This data was used to generate the network shown in Figure 3—figure supplement 1. The pink tab titled ‘core hits’ lists the gene names for all hits, specific hits (unique to each tagged subunit), and hits shared by at least two datasets, for the dynein and dynactin BioID tagged subunits. The pink tab titled ‘core Venn’ contains the output from the Venn analysis (http://bioinformatics.psb.ugent.be/webtools/Venn/) of the dynein and dynactin core subunit interactomes used to generate the network shown in Figure 3—figure supplement 1. Proteins found in only one dataset are listed in the excel file, but not shown in the network.DOI: http://dx.doi.org/10.7554/eLife.28257.019
Genes (24): DYNLL2, DCTN1, DYNLT3, CAPZB, HOOK3, ACTR1A, DCTN3, DYNLRB1, HOOK1, BICD1, DYNC1LI2, CAPZA2, DYNC1I2, DYNC1H1, ACTR10, ACTR1B, DYNC1LI1, DYNLL1, DCTN4, CAPZA1, DCTN2, DYNLT1, DYNC1I1, BICD2
